Paper: PMC7809818
Gene lists read by software from the paper's tables and supplementary files (Rummagene). Names were converted to human gene symbols, whatever the organism studied; row order is not kept.

Column: 12864_2020_7360_MOESM1_ESM.docx-0-Forward_primer
Caption: study was caught from the Yangtze River in Yibin City, Sichuan Province, China (N: 28°46′6.0**1**)  Additional file 1: Table S1. List of primers used to amplify the mitogenome of C. macrostigma
Genes (10): ATP5PF, F10, F11, F12, F2, F3, F5, F7, F8, F9
